Paper: PMC13753672 (part 60 of 61)
Source: Rummagene, which extracts columns of genes from supplementary tables. Genes are given as human symbols even where the study used another organism, and not in the table's order.

Column: PTR-40-6154-s001.xlsx-Sheet1-Unnamed_209
Genes (1879): VEPH1, CFAP36, MRPL1, SEPTIN7, KIF20B, UBXN2B, GCC2, TTYH1, RNF207, RFX3, TASOR2, STXBP3, PDCD5, SMAD7, CCDC141, RALGAPA1, ASH1L, OSMR, YPEL4, SP4, CCL7, FBXO5, TGFBR3L, EVI5, LACC1, PTBP2, KRIT1, PAPOLA, NAPB, KLHL28, RNF20, NSD1, ABCG4, RAD9B, CEP55, HNRNPH2, SLK, AOX1, ACRBP, TRPV4, SENP7, CCDC116, OSGEPL1, MIER1, DIXDC1, CLCN3, LRR1, STAG1, SMARCA5, ITGB3BP, BTBD6, ELOC, SOAT2, CCDC82, ZNF148, SHCBP1, TOPBP1, USO1, RAB27B, PTPRE, JRKL, TRIM33, CNTF, MIS12, UTP11, MX1, CRNKL1, CAVIN2, WASHC4, MYO1B, DDIAS, SLC35D1, CALCRL, NPM1, CENPC, SP3, MPHOSPH10, EPHA4, ZMYM2, SCAI, CCDC62, ARHGAP5, HCCS, LUC7L2, MEGF11, IWS1, PLCB4, HTRA4, TOGARAM1, VCPIP1, MTERF3, HMGCS1, HPX, PARP14, LPP, MAPK8IP3, EBF1, PHTF2, KBTBD3, NAA50, PSMC6, RAD54B, APOBEC1, PRKCG, BRCA2, LPAR6, IGSF6, KLF9, KIF5B, CCAR1, NPM2, MIB1, DDX10, DMXL1, ALCAM, PUS10, TSC22D2, DQX1, COL27A1, SYCP1, CFAP53, SORBS2, EMILIN2, KCTD4, WDR44, KDSR, HNRNPM, PUM2, SV2A, ABCC5, LRCH2, TBCE, GBP7, NECAB3, HOXA6, SKIL, TTLL4, FUBP1, ETNK1, FPGT, CUL1, TRMT13, TRAPPC8, MLLT3, SAMD5, HCN3, APPL1, RSBN1L, LRRC4C, ZBTB18, WAC, CEP192, UBASH3B, SMC5, CARNMT1, ATR, CYCS, ZCRB1, DTL, MREG, NBEA, CEBPZ, SUZ12, TIPIN, MTERF2, GGNBP2, KCNAB1, GPR35, MAFG, TLR3, TRIM24, MRGBP, VPS37A, HMGA2, HNRNPA2B1, POLQ, HERC6, RPGRIP1L, CFAP210, TMEM278, INHBA, CHORDC1, CREBBP, RAD50, ZMAT1, TRMT10C, PALB2, TAF1, HIRIP3, PRAM1, TTC39B, EREG, SLC25A32, CENPE, NOP58, RAC3, NKRF, CHD9, CFP, ARHGAP12, GTF2H1, CCDC14, BLM, ITSN2, OFD1, CFAP69, CYP27B1, CKLF, ZBTB11, CHM, CHEK1, CUL5, MMS22L, TRPS1, PHIP, ARHGAP4, CYFIP2, NTRK3, NIPBL, SOS1, RIBC1, NCOR1, EDEM3, SFXN2, NPFF, SPAG1, RTF1, NOL8, SKA1, RSRC2, ROCK2, STC2, SLC16A6, GOLGB1, PKD2, DAAM1, STX3, ANLN, CABYR, RMDN2, SENP8, XIAP, PSIP1, EFCAB7, ABCB7, DENND1B, GPR17, MTREX, SCUBE3, GTF2H2, ANKRD17, SHANK2, SLMAP, PAXBP1, KTN1, NUCLEOLIN, UCHL3, OGN, CDH17, KCNAB3, S100A7A, KDM7A, CDK12, ZC3H13, ALPK1, ACTR2, ARID4B, PIKFYVE, BCLAF3, ZNF431, PIM2, IFIT1, BET1, ADH7, SMC1A, MKRN3, MSS51, USP53, TMF1, METAP1D, HPF1, C1GALT1, UGCG, ABRAXAS1, SENP6, CCP110, PLAG1, SPDEF, MYCBP2, LPL, KIF18A, PIK3R1, TGFBR1, HAS1, IGF1, NLRP2, HIBCH, CAPNS2, WSB1, RAB27A, UPF3B, DDX5, PCDHA3, SRSF10, ANXA1, EID3, CREBZF, TDRD6, SASS6, TAB2, SMAD9, MARF1, ZFP37, IMPACT, NAALADL1, TIGD2, KNTC1, PRC1, HOOK3, TOP2A, AKAP8, PNN, TMEM154, RABEP1, MBIP, GDA, DYNC2H1, CCL25, TTK, BRIP1, KCNJ15, COL12A1, ZFP62, ARL14EP, SH3BGRL, RBMX2, BSCL2, NECTIN3, FAM199X, FAM76B, GBP3, DBF4, TEX30, RNF170, GRPR, UFL1, SSBP1, TIMM21, LIG4, RNPC3, ZMYM6, CCNC, ARHGAP11A, LAMA3, UNC13C, SLC4A4, SYT12, MAP3K20, SPAG9, TMEM236, SLC25A36, PLCB1, ESF1, REEP1, CCDC15, CCNE2, CHIC1, BFAR, STX17, CARMIL2, ERCC5, TAB3, RNF168, CATSPERD, ANKHD1, FBXO30, SELENOT, PANK3, MAPK12, SACS, ZBTB37, FYTTD1, GPBP1, POSTN, COL2A1, FRK, PFAS, ZBED6, CREB5, MBTPS2, LMBRD2, MAGT1, DGKE, HSPA4L, ZDHHC17, DNAJC13, STARD6, RWDD3, SDAD1, CCDC90B, CDC37L1, EBNA1BP2, SPDYA, AUNIP, FGFR1OP2, CACYBP, SERPINC1, RFESD, FOS, PRIMPOL, PELI1, RIOK1, MMP13, MLH3, NOC3L, PARP8, ZKSCAN8, RNFT2, WDR75, LIN7C, CREB1, TEC, PTPN2, ITGA1, AGO3, JMJD1C, PRPF38B, ELL2, TOP1, ATXN1, CNOT7, MTDH, UVSSA, PDCD4, GNG3, OLR1, PLOD2, GABBR1, ZFX, RGS11, KHDC4, GASK1B, FMR1, HAT1, CSNK1G3, NEXN, CLK1, CCDC66, ACVR2A, SWT1, B3GAT2, ATP8B4, TLK1, SHOC2, CFAP97, NOX4, THAP2, CEP170, AFG2B, DEPDC1, UBA3, IFT54, MAPK8, MAP3K15, SREK1IP1, CDC42BPA, HMMR, CLK2, MASP2, MPHOSPH8, PHF3, CPEB2, ZBTB38, RABGGTB, H2BC13, NASP, SMC6, MAP4K2, TMA16, IL27RA, FAM111A, PEG3, LCAT, PTN, GPR162, PIGBOS1, KIF14, CALD1, TAF15, OMD, SLC25A27, ERBIN, ANKLE1, IFRD1, RHO, KANSL1L, SLTM, UCN2, ATAD2, KIF21A, ZCCHC18, KRR1, ZNF445, MEIOC, KRAS, GPR75, KMT2D, PABPN1, POU2F1, TCEA2, TGS1, GRIN3A, MBD4, RBM39, PPP4R3A, LMLN, SEC31B, PDIK1L, NKTR, ZBTB20, RBM41, HECTD1, BDP1, USP1, IFI44, PRPF40A, CCNT2, NABP1, UBE2V2, SLC24A5, TRPM3, PRODH, EEIG2, PINX1, STIL, CCDC81, CCN2, LUC7L3, DNAJC7, SUGP2, PRKDC, KIF3A, PTAR1, ALKBH8, PARVG, LRRC58, SUCLA2, CD33, KLHL33, FSD1L, TMED5, GABPA, SLC26A2, PPP1R12A, SRP19, DMXL2, DNAH17, SNX13, GULP1, SCAF11, RBM26, TBK1, NFIB, PFKFB2, BAZ1A, PRG4, IQCB1, CIP2A, THUMPD3, EML5, CFDP1, ZNRF3, PDS5A, RICTOR, MTIF2, LGALS4, FER, CHD6, LRP6, SINHCAF, PDE1A, FANCM, GXYLT1, RNF32, ARGLU1, TPPP3, EHBP1, TNRC6A, GPD1, NEMF, ADAM33, ANGPT1, GDPD3, GRAMD2A, SAMTOR, SCAPER, DST, GJA1, ELMO3, PHF14, TRPV3, RSF1, MED13, EPC2, MTRF1L, SNRNP48, TINCR, RO60, CEP135, SBNO1, SPDL1, WT1, CEP128, PRR33, CEP295, CDC50A, ATM, PALS1, GNAL, MALT1, TARDBP, MBTD1, MPP7, NUDCD1, HDX, CLMP, CARF, CUL4B, CCL2, CEACAM1, RALGPS2, OSGIN2, AHR, EIF2AK2, ALMS1, TAX1BP1, ACKR5, GSTA3, SAP25, TIMM9, TAF1A, ADAM22, ZKSCAN3, DENND4A, EZH2, SHOX2, PKD2L2, TOP2B, PLEK, N4BP2L2, INO80, CCNL1, NUPR1, DNAJC3, RPGR, USP24, XKR6, KNL1, MICU3, CASP8AP2, ABCA1, SNAPC1, MIA2, TRIM69, GIN1, METTL5, EIF5B, IFT81, BAZ2B, MITF, GKAP1, ZSCAN26, TRNT1, LRP2BP, PDGFA, HNRNPH1, RECQL, GOLGA1, GGPS1, FBXW10, SPC25, ATAD5, RIF1, INTS6, ABCE1, CRAMP1, NAA16, TERF1, KANTR, RNGTT, PAPPA2, ROCK1, RBMX, LENG8, DDX3X, SPP1, USP45, STK39, TMEM170B, YTHDC1, TUG1, CIBAR1, NAALAD2, TRIM6, SF3B1, BST1, RABGAP1L, WAPL, TASP1, TJP1, MYO9A, MPHOSPH9, LEKR1, CFAP100, SP100, PTPRJ, FGF2, TRIP11, GNL3, ESCO2, SERAC1, CHAC2, UPRT, BMP6, CCDC47, HK2, CCDC17, SHPRH, MASTL, PRDM10, CCDC186, HYCC2, RASA1, IL6, NES, MAML2, ECT2, CP, MAGI3, KMT2C, ANKRD26, CD53, ETAA1, YTHDF3, HOXD3, LIN54, VPS13B, TTC3, CUL3, STEEP1, MAT2A, IZUMO4, ASPN, ZWILCH, RMI1, KPNA3, HMGB1, VPS54, SLC25A46, ZNF318, ERICH1, NNAT, MARCHF7, GAN, SLCO2A1, ORC4, RRP15, NEK1, TXNDC2, ID2, SCX, XPO1, GPR137C, GNL2, SETD2, RSRP1, AQP5, MEGF10, CLSPN, STAC3, NPAS4, ZCCHC7, FNBP1L, SYNJ2BP, FNDC1, SEC62, G2E3, RC3H2, NRP1, TBC1D31, FAM169A, CREBRF, GPR137B, LUZP1, RELL1, DCLRE1C, MIPOL1, MROH6, ZRANB1, PNMA1, SLU7, LLPH, TAF1D, PPIL4, MARS2, PPWD1, KLF7, CAPS2, TMEM161B, MYO5A, SLC4A7, GPR68, PDSS1, STRN3, SLC9A5, NAV3, STYK1, BRWD1, WBP4, RSBN1, BCL6, LSMEM2, ZUP1, ACSL3, NXF3, CENPK, ALG13, HOMER1, CDKL2, BBS5, EML4, ERLEC1, RDX, LYSMD3, PWWP3B, ARFGEF1, NUP210L, TCEAL9, ARHGAP18, CDC14B, LPCAT2, QSER1, LTV1, FAM124A, SIRT1, CNTLN, TTBK2, TRIM71, CCDC34, THSD1, NMD3, USP34, AP1S2, SMCHD1, TRDMT1, PLK4, SH3KBP1, DBT, ATP2B1, PRR18, OGFRL1, CHMP4C, SRFBP1, EIF2S1, SMC4, CENPH, SLFN5, NAE1, EXOSC9, SYNE4, SGCD, ZMYM4, PIK3C2A, MATR3, PCDHA5, PKN2, H4C14, N4BP2, NDUFAF2, MORC3, MYBL1, NUF2, PURB, RASGRP3, GNPDA2, HPS3, ZC3H8, RBL1, IFT74, CKAP2L, FCHO2, CEP85L, TRMT5, LIN28B, VPS13A, CDC7, DPY19L4, RANBP1, GIGYF2, TMEM245, TMEM171, PPP3CA, SYNE1, MOSPD2, NCOA7, HNRNPDL, CKAP5, NDUFAF4, MTM1, RBM48, EMC1, CSPP1, LYST, BIRC6, PAN3, APC, CLCF1, CSDE1, STX16, TRA2A, AMMECR1, ZNHIT6, SCFD1, ZRANB2, CPEB4, ADAM9, SH2D5, NOL4, DDX60, MAMDC4, NAA25, BOD1L1, CEP350, CLOCK, DENND4C, SC5D, YTHDC2, ICA1L, MTMR7, INTS6L, AP5M1, LATS1, TCF4, RIOK2, RBM34, RLF, RANBP2, ATRX, SLX4IP, NUP160, BBIP1, VLDLR, ERGIC2, CCDC18, CCDC25, NAA15, PYROXD1, ZRSR2, VPS50, BPIFC, PRPF39, APOL6, EXOC5, RPP38, RRM2B, AXDND1, KANSL1, BBS4, BCAP29, ETFRF1, STC1, SRGAP1, TM6SF1, ARL13B, EQTN, KRCC1, CHRNB2, LIME1, SEMA3C, MOB3C, MBNL1, TNNI3, HDGFL3, MTRF1, ZC3H15, TANK, COX20, IKZF2, SNX16, INTS2, AKAP9, OSTN, PNRC2, PAK3, POLR1F, GINS1, INO80D, USP8, CLCN1, KCNRG, FAM241A, HEATR3, LANCL3, USP15, YES1, RAD51AP1, SFXN5, TMEM106B, TET1, DENR, PSD3, PAPOLB, TLK2, CACNB4, SKA2, TIPARP, NKIRAS1, DNM1L, TLR4, PHC3, MX2, TUT7, ZBTB26, RBM25, EFNA5, NRBP2, TPP2, SMARCA1, UBA6, USP16, MTUS1, PNPT1, LAT2, DDX55, RC3H1, ABHD17B, NBEAL1, CXXC4, CCDC174, IL36G, TNFRSF18, AGTPBP1, PMS1, TBR1, REXO2, NOLC1, USP25, UPF2, HOXD4, RCCD1, TEX9, CCL28, MAP3K2, ESCO1, CPLANE2, CAV2, SPOCK2, HOOK1, SNRPD3, FBXW7, ORC6, USF3, AGER, USP31, IPO7, AOC2, RPP30, CSTF2, ARHGAP29, PDE5A, PLA2G4B, MUC2, RAPH1, PLCXD2, GK, CCDC59, BCLAF1, RBM27, MFSD2B, ORC1, FANCB, GNAQ, IKBIP, EEA1, UIMC1, IQANK1, DPH5, NXF1, ZHX1, CLEC2D, DNAI4, RB1CC1, CASP12, LCA5L, CETN3, ERICH3, OTUD4, SPON1, PICALM, TRIM56, ASAH2, SPARCL1, CD46, CPAP, CC2D2A, PRKAB2, BRCA1, VAMP1, NRG4, COX7B, NIN, SACM1L, POU2F2, JADE1, ANKRD16, TATDN1, RAB39B, CCDC138, MRPL33, CAMSAP2, LCOR, NEURL3, OCIAD2, GABPB2, HAVCR2, ANKRD49, RESF1, SLC15A3, SLC25A40, BCDIN3D, ARMCX5, GRIA1, PIBF1, ODF2L, ADAMTS5, RBM6, KIF4A, ZC3H11A, RRBP1, SH3RF2, DNAJC2, CWF19L2, IFIT2, COL7A1, FZD3, PARM1, SPACA6, GABRB1, U2SURP, DDX50, TRIM17, RNASEL, RORA, NLRC5, NAV2, SIMC1, DNASE1L2, FKBP3, CDC73, TLR1, POLR3G, LIMS1, MDN1, LEO1, IMPG2, WNT10B, WNK3, TSGA10, TRIM43, ANKRD61, RAB11FIP2, CCDC169, YLPM1, HYLS1, MCM8, FBXO48, ZFHX3, LIN9, FSBP, AKAP11, XRN1, LRRK2, UCHL5, DOCK11, MLF1, BRIX1, PPM1K, HNRNPH3, ETV1, DFFB, F5, STAG2, GTPBP4, ORC2, TUBGCP5, WDHD1, ALKBH1, PGM2L1, SETX, MSI2, PDS5B, EGF, VCAN, ZFHX4, AFAP1L1, DHX36, UBN2, CWC27, CNTD1, TMTC3, PLP1, CEP112, IDI1, FTSJ3, B3GNT4, AKAP5, UBXN4, BATF3, YOD1, REL, RBBP6, MDM4, F8, SRPK2, CNTRL, IKZF5, GPR135, EIF4G3, NSRP1, SYAP1, FNBP4, MACF1, CCDC50, NAB1, COL8A1, ASPM, C4A, TRO, BRAF, NOL7, RPS6KB1, CMC4, THOC2, NPPB, CCSER2, ATAD2B, LZTFL1, CEP95, GPR63, CTDSPL2, DYNC2I1, LARP7, VEGFA, TTLL3, PTPN4, MRPL47, FRA10AC1, HNRNPA3, NKAPD1, LRRCC1, AMN1, NUDT12, MYEF2, LSM12, ATP11C, DEPDC7, NEK10, PRR14L, REV3L, ANKRD11, SPRED3, PHLDB2, CCDC191, ZGRF1, MEGF9, CEP290, SMC3, INPP1, ABAT, CEP152, HERC1, FAN1, TTC14, HIGD1A, GLP2R, NOVA2, DIAPH3, MLLT11, PPID, CHML, GPATCH11, PRRC2C, BBOF1, XKRX, RANBP6, USP9X, CHKA, PARPBP, NRIP1, CYP2S1, PUS3, CKAP2, RP2, PPP4R3B, UTP14C, SRSF1, BMAL2, CCDC112, UGGT2, CAAP1, PRIM1, SPRY4, DLD, STRBP, LGR6, TTF1, CDC6, DLGAP5, ZFP2, HGF, FAM151B, ZC3H7A, PPARGC1B, ABCA5, CDKAL1, PREX2, GABRE, RPF2, RUFY3, SMC2, RBM28, LRRC39, RPGRIP1, KIF23, ZC3H12C, PIGG, TRIM2, MED1, TET2, GARIN1A, RNF141, RUFY2, TCP11X2, FXR1, RLIM, BTBD8, POLE, DUSP6, KIF5A, SMARCAD1, PIDD1, CAST, ZFC3H1, TAGAP, CUL2, CENPF, EPRS1, SPOPL, HSP90B1, TRIM23, CCDC77, NUFIP2, ENPP2, DHFR, ADH1A, XRCC4, DNA2, BARD1, STYX, RBM4B, RNASEH2B, SYTL2, FYB1, ZBTB10, DRAM2, KMT2A, PTBP3, RBMS1, ABHD18, FMN1, MAN2A1, ZNF260, HVCN1, PPIP5K2, JAG2, PTX3, DENND2D, CAPRIN2, LCORL, TCEA1, PPIG, GOLGA4, CERT1, CATSPER2, BTAF1, FLRT2, MITD1, STXBP5, TAOK1, OXR1, XK, IREB2, TMEM184C, LARP1, PRRG4, POLE2, EIF3A, AVIL, ERO1A, CPT1B, ARMCX4, IGIP, DOP1A, GREM1, SON, JAK2, ASXL2, CASP1, TRAPPC14, DUSP3, POLK, SRSF7, ARHGAP27, FAM227A, SLC35G2, DRC8, ZDHHC21, SYN3, POLA1, RUBCNL, PSME4, BIRC2, SNAI2, SPTBN2, HEMK2, CELF3, MBNL2, ENO2, KIF11, NIBAN3, SEC11C, PRP4K, PBRM1, SKIC3, SDR39U1, CCDC88A, PWWP2A, TOM1L1, ASCC3, SMG7, RASA2, OVGP1, AP1S3, TUT4, DZIP3, MRS2, ANKRD1, ST6GALNAC2, DHX9, PHF20L1, ADAMTS6, DRP2, FAM133B, PALM3, BCL2, MAST1, QKI, ECHDC1, FAM204A, CCNL2, ZBTB41, WWP1, FLVCR1, CCN1, LACTB2, MIER3, TFRC, MBLAC2, ELOVL6, PGGT1B, PIGW, KBTBD8, DMTF1, ULK3, SMG1, PRKAG3, TEAD1, WRN, BBS7, PTGS2, BRWD3, TBC1D32, DNAJC21, TNRC6B, CCDC171, ACYP2, CEP162, CSGALNACT1, FNIP1, RAD18, FANCL, ZFR, SOX11, TPR, UTRN, AFTPH, CHD2, ZC3H6, USP40, VMA22, TRMT11, PURA, KIF15, ERCC6L2, PTCD3, ZFYVE16, ODR4, GTF2A1, UBA5, LARP4B, LNPEP, GBP6, FERMT3, DACH2, ZSCAN30, EHF, MAN1A2, PDE1C, SLF1, TFPI, PPP1R3B, KDM6A, ZMYM5, AHCTF1, CGAS, DIAPH2, MNS1, MIS18BP1, NHS, TOPORS, NRXN2, COX17, MKI67, GARIN1B, HIF1A, SLC5A3, TCF20, MTX3, PNPLA8, PHF21B, INTS8, SSB, EMSY, TDP2, TAF4B, LARP4, DNTTIP2, ZSCAN18, MARK1, MIA3, PCM1, SYNCRIP, IFT80, ACBD5, MEIOB, NPR3, GOLIM4, MGA, IFT57, KIN, NCAPG2, TIAL1, INPP4A, UBR3, LY6G5B, NLK, ANKRD10, CIART, TIA1, SMIM15, HELLS, PRKG2, R3HDM1, ANK2, KIF1B, MPDZ, SAMD9L, CXCL10, DENND6B, ZBTB1, DNHD1, MAGEF1, CSF2, RBIS, DIS3, MSH3, HOXA3, RAPGEF5, SUCO, RGS5, SRSF11, ARHGAP20, SEPSECS, CEP57, RIIAD1, THOC1, FRRS1, SAXO4, CLN3, DDX46, SOCS4, SCLT1, TSHZ1, NFAT5, EMC2, RAPGEF6, TASOR, HAUS1, CDKL5, LRRC70, PCMTD1, H3C14, TAF7, YAE1, CENPQ, MAP1B, SLC25A37, UBE3A, TTLL7, LNPK, ATP11B, CDC27, EFCAB3, LRIF1, DNAJC1, RAB30, FBXO11, ADAMTS16, AP4E1, SNAPC3, SLF2, PPM1H, DEK, ABI3BP, LPAR4, MYSM1, FUS, AGBL3, TRIM39, SARNP, GEN1, NOP14, AMT, GMNN, SDCCAG8, GCFC2, WDR38, FGFR3, XPA, ZEB2, IL18BP, SLC7A3, HTATSF1, ARHGAP33, CLIP1, P4HA3, NUSAP1, PCDHGC5, HSP90AA1, TYW5, COL20A1, FAM156A, LIF, NBN, SCOC, BRCC3, DDX21, RSL1D1, SLC3A1, ATXN7, PNISR, MYNN, FAM193B, CACNA2D1, FHL1, GRK4, STEAP2, TSSK4, UBXN2A, BMPR2, ERCC6, DSEL, PCF11, NEIL3, IK, RNF6, PUS7, CD2AP, ANKRD12, ACSL4, SLC30A4, FAM135A, SRSF5, ZBTB6, RSAD2, MOB1B, SPATA1, ZBTB33, ARHGEF6, TMEM132B, ONECUT2, FAR1, MOSMO, TRPM7, CCDC39, PRRG1, SLC8A1, BLZF1, FAR2, NEMP2, DND1, TBC1D8B, SUV39H2, SECISBP2L, HMGB2, PAPPA, SLC35F3, DYNLT3, GLMN, DGKH, COBLL1, FILIP1L, PIN4, NDC80, KLF6, SLC18A2, CCDC122, PLA2G4A, SNAPC5, HAUS3, DCUN1D1, CEP83, KMT5A, ASF1A, HMGN5, OSBPL8, KLHDC8B, BBX, HECTD2, WDR43, INTS12, LRP8, NPAT, MCTS1, ANKRD23, METTL14, CTH, LCP1, BUB1, TTN, KCTD18, RFC1, HOXC13, CDH23, NPC1L1, KMT2E, FOSL1, BPTF, SRRM2, MAP9, RFX7, DKC1, PLA2G4C, MYO19, MBNL3, TMX3, KAT6B, PARG, SREK1, KHNYN, ZNF292, UBR5, PPARGC1A, PER3, HAUS6, OGT, GPATCH4, TOMM70, SEC24A, SGO1, NFIA, RPE, TMT1B, SEC14L5, GRAMD1C, CASP4, MTF2, YY2, DCAF17, MEF2A, NEB, CWC22, GBP4, HLTF, RBMS3, DIMT1, HNRNPU, PDZD8, IL20RB, PUM3, USP37, GUF1, CLVS1, CRELD1, SNED1, RPS6KA3, ARHGAP26, NUCB2, CLK4, EFNB3, PPP2R3A, TCERG1, FKTN, ADRA2A, STK3, PTEN, TXLNG, PHEX, COPS2, RUNX1T1, ARID4A, ANK3, EIF2S2, ZFP57, CDK11B, PHOSPHO1, SANBR, USP32, ZAN, GATC, LRRFIP1, ABCA4, CEP70, MINDY2, NCAPG, IVNS1ABP, SEC63, LRRC55, NKAP, TRIM43B, PDE8A, YME1L1, CDK8, BDNF, ELAVL2, DNAJA1, UBAP1L, NOP56, DUS4L, ZKSCAN2, LYAR, CHD1, SMIM10L1, CDK6, IL1A, KMT5B, MANEA, BACH2, ATXN3, RBBP8, MOB4, EFCAB8, MTCP1, NAMPT, FGF7, ZDHHC20, KIF2A, ICE2, PPM1E

Column: PTR-40-6154-s001.xlsx-Sheet1-Unnamed_211
Genes (1054): KBTBD6, PRC1, VMA21, SHCBP1, SLC25A36, TRIB3, IGF1, MT-ND1, AKAP5, MEF2A, RBMS1, LRRCC1, TAGLN2, ACBD5, EGR2, WT1, DLGAP2, CCN1, RTN4RL2, SORBS2, LYSMD3, BTBD8, CYP11B1, PGK1, INPP1, UTP14C, MEGF9, HMGCS1, AGER, POLR1F, SLTM, SERPING1, ZHX1, EIF3A, YTHDF3, FGFR3, PAK3, PNN, QSER1, CCDC17, RANBP2, PNPLA8, CFAP97, PGAP1, TUBB2B, GPR137C, ZBTB1, TFPI, ZBED6, STAG1, SERPINE2, WAPL, PTN, ESCO2, CASP8AP2, SUV39H2, FXYD5, GGT6, SENP6, IL1RN, AGO3, TXLNG, GCC2, SLC25A32, MPHOSPH10, TBX6, IFI44, CDC50A, SCAI, H2BC9, PDZD8, SOCS2, PLK4, ZNF431, PLP1, MED13, H2BC8, LIMS2, ARHGAP20, SH3TC2, ANKRD12, SUCO, NIN, NSDHL, DGKI, YOD1, CAPNS2, TAF15, RBM25, ABI3BP, CHPT1, RNF32, DIAPH2, RBM27, NSRP1, ROCK1, PIK3C2A, CNTD1, MTCP1, TNNI3, THBS1, MPP7, MSMO1, ORM1, PHF19, FMN1, GUF1, GALE, EFCAB3, PPP3CA, CBLN3, ELAVL2, ODF2L, BRAF, DUSP5, DNAJC21, APLN, LCAT, FSBP, PURA, APOBR, LRRC4C, CDC42BPA, ITIH2, PTAR1, TMF1, CHADL, NR4A1, FGFR2, TARS1, TMEM161B, F8, ORM2, CDKL2, FNIP1, FNBP1L, ATAD5, PLA2G4C, IGF2, CLDN19, F11R, SMC6, MT-ND5, PLOD2, CHMP4C, NES, NREP, MYO9A, CLOCK, CDKL5, TMED5, CP, DNM1L, SMARCA1, MANEA, KLHL28, TMSB4X, LCTL, CUL4B, GFRA1, EPHA4, CCDC186, GPBP1, TNMD, CACNB4, FCHO2, ID2, RIF1, HAUS3, NCALD, TRPS1, GPR17, SELENOT, ATP13A3, PRND, PALM3, SYNCRIP, PTPN4, MTHFD2, C1GALT1, TASOR, HDGFL3, SECISBP2L, ACSL4, DACH2, USP34, NR2F6, DDR2, HAS1, ESF1, RSRC2, PNISR, PFKL, TSGA10, RPS6KB1, NPNT, SETD2, UPF2, ATF5, ELOVL6, CD46, PPP4R3B, MBNL2, LRRC17, CENPF, OGT, MASTL, SP3, ABCB11, ABCA4, PHEX, MTM1, NOX4, MGA, TTC14, POLA1, DDI2, FAM169A, NEGR1, CPEB2, RCCD1, ATP2B1, RPS6KA3, HOOK3, PAPSS2, ABRACL, UPRT, CNGA2, PPARGC1A, MAN2A1, DUSP8, KIF14, NAALADL1, FANCB, TAF1D, STRN3, PDE3B, FZD4, ARMC2, ZNF148, FST, PHF20L1, DDX10, ARMCX4, CIART, AP1S3, BUB1, NXT2, TAS1R2, BAZ2B, MT-ND2, NIBAN1, JRKL, ATAD2, EIF2S2, CNTRL, KDM7A, SLK, RBBP6, SNX13, CEP170, TASOR2, MX1, NEK1, PRPF40A, MINDY2, MYEF2, MND1, CACYBP, OXR1, IL6, KRT13, LGALS2, PCM1, ACVR2A, COL28A1, PREX2, NAMPT, MCAM, CCDC88A, NPAT, NPAS4, CDO1, AQP5, NDC80, H3C14, FUBP1, C4B, LPP, ADGRE5, PSD3, HLTF, USP45, VEPH1, DMTF1, FGF7, KLF9, PPIL4, RAPH1, RASGRP3, LRRC55, PCDHGB1, RNF6, ZNF292, SFPQ, APOBEC1, ABCE1, NHSL1, SP4, ADAMTS1, BMPR2, SHOC2, ZDHHC21, LIPG, MIF, LMOD1, ZFYVE16, PARM1, CETN3, PTBP3, CEP290, NOL8, PAPOLB, PNPT1, RGS8, CCDC152, PSAT1, CCDC34, ACTG2, LMBRD2, RAB39B, ENO2, TOGARAM1, CEP162, KIF23, ID1, ATP11B, RAD50, ABHD18, KLK10, BLM, RLF, AKAP9, PEG10, AP5M1, HMGN5, HECTD2, SCN7A, GLI1, SCOC, AP1S2, CEP85L, STC1, AMN1, ANK2, NEXN, ASPN, PDE2A, CTH, TMTC3, FABP5, S100A11, LRIF1, CREB1, CKAP5, ARHGAP5, CDSN, JAG1, BOD1L1, PTX3, ZFPM2, TRIM33, FMOD, CCSER2, ACTA2, NCOA7, HAS2, LIMS1, GAPDH, TMEM106B, MAP2, KRT19, STK3, FAM162A, EMC2, CHAC1, NHS, CDC73, SMC2, TCF4, PRUNE2, QKI, IDI1, IZUMO4, CEP295, PROKR1, CCDC39, RBM41, OMD, RTN4R, SAMD9L, CCDC66, EGR3, SWT1, SCRN1, SERPINB8, EIF2AK2, TBC1D32, ZFHX4, SEC62, ARID4A, PALS1, UBE2V2, FGF23, CWF19L2, INTS6L, EIF5B, CHM, CHIC1, SH3BGRL, KIF11, CDC27, DEK, PRPF38B, SENP7, UBA6, SLC35G2, PELI1, GDA, ARHGAP11A, FAM135B, SELENOW, ADAMTS6, AACS, CEP55, SLC12A2, IGIP, MYCBP, SMIM10L1, PSD4, HOXC13, SLC18A2, LCP1, EPRS1, VDR, CDHR1, FRK, TUBB3, KCNN3, ARHGEF15, RSF1, CNTLN, PRELID2, ECT2, SEPTIN7, RAB11FIP2, MAP1B, VCPIP1, PDK1, CCNE2, LRRC39, GDPD3, BNIP3, MYSM1, EMSY, PKNOX2, PRSS22, RBM26, COL6A5, ANKRD49, CEP83, H2AC6, KLF7, SPATA1, AXDND1, ABCB7, LSS, ATR, SLAMF8, RGS5, RAB30, NIPBL, HMMR, KANSL1L, KBTBD8, KRT7, MARK1, ZKSCAN8, RMI1, CWC22, CCNC, TOP2B, IQGAP3, NFIB, CCDC18, SLC7A1, TNFAIP6, FILIP1L, DZIP3, AKAP11, NPC1L1, SMCHD1, UBXN2A, KIF18A, GPER1, BCLAF1, WDR44, RPGRIP1L, GREM1, PDE1A, BRCA2, ATRX, SAP25, APOL6, RBM39, LCN2, ZFP62, KCNRG, FER, ZC3H7A, CLN3, PTGER1, PPP4R3A, CUL3, KIF21B, CREB5, PWWP3B, TSC22D2, MYBL1, ARID4B, P4HA1, CEACAM1, CCDC122, CEBPG, GBP7, CCNL1, KIF15, KLF6, FADS3, ZGRF1, ERCC6L2, HNRNPA3, KCNK3, HELLS, EGLN3, PPP2R3A, TPI1, THOC1, PPP1R12A, CHD1, COX6A2, MARCHF7, ADAMTS5, LIG4, ARGLU1, LXN, LARP4, TGFBR1, OSTN, RBIS, ATP1B2, LNX1, STAG2, VGLL3, TOP1, HGF, FSD1L, VPS37A, CFAP210, HSD17B7, RALGAPA1, SOD3, SCLT1, USP18, ZFC3H1, BBX, GRPR, KIF5B, TUBA1A, KRT83, PYCR1, LUC7L3, CD2AP, CFAP36, IKZF2, PDE1C, SRSF10, GNAQ, EHF, SLC16A3, H1-3, PRP4K, ONECUT2, RGS11, THAP2, GEN1, G2E3, PMS1, SPIB, ZBTB18, DPY19L4, DIAPH3, DSEL, PRRG1, OAS2, TIA1, HYCC2, YME1L1, SLC7A5, DDX60, FLT1, DOCK11, RC3H2, FAR2, CALCRL, BORA, ADAM9, CCNA2, EDN1, RFX3, ACTA1, BCLAF3, SPP1, HMGB3, BDNF, CLU, NUCLEOLIN, ASCC3, LDHA, SH3RF2, SUZ12, LFNG, SEPTIN11, DEPP1, CELF2, PAXBP1, MTMR7, DYNLT3, PLCB1, N4BP2, KLF12, REV3L, CENPK, SAMD5, ATP2A3, TMEM170B, ANKLE1, OFD1, ZCCHC7, ANLN, SMC5, RGS2, MAF, BDP1, PDSS1, MICU3, SASS6, LZTFL1, RNPC3, TM6SF1, SOX11, RORA, MIS18BP1, U2SURP, POSTN, RSBN1L, HIGD1A, LRP2BP, TTC3, CLVS1, PDS5B, SPOPL, SEMA3C, TRPM7, GK, IPO7, ASH1L, APPL1, TNFRSF4, ZFX, YTHDC1, PMVK, PAPPA, TMX3, NOG, RASL11A, RBP1, MAP9, CEP350, DCUN1D1, ERO1A, NCAPG, NPR3, FLRT2, PHIP, TPR, TPM4, MOSPD2, LRRC75B, TUT4, CCDC112, ZRANB2, ARHGAP29, RBMX, BCL11B, KMT2E, LANCL3, LPL, TNC, ZEB2, COL20A1, PHF3, ETAA1, CD74, BRWD3, RABGAP1L, FHL2, PPIP5K2, SERPINC1, FBLN5, CHST3, SAMTOR, ELL2, YES1, HSP90AA1, DYNC2H1, UGGT2, USP16, ZCCHC18, FXYD3, IFT74, CLIP4, WWP1, UBE3A, ZBTB20, NPFF, ALDH1L2, CPEB4, LAMB3, SGCD, UPF3B, ATP11C, RRM2B, FAM199X, H1-4, NR2F2, ERBIN, ITSN2, ID3, EEA1, REXO2, SLC7A11, FAM228B, GRIA1, SCAPER, DPF1, MSI2, SOCS4, RP2, MATK, NUSAP1, PRKG2, ZUP1, NAA15, LUC7L2, PSIP1, XK, HP, ISM1, SMARCA5, UNC13C, SMC4, KNL1, MID2, DEPDC1, ODR4, GREM2, SMC3, SSB, PTPRF, SNAPC3, CCDC82, CIP2A, DENND2D, CSPP1, ZFP37, ETNK1, RBMS3, ACOT11, P4HA2, SREK1, MAGI3, SPARCL1, SLC4A7, ACSS2, FMR1, CAV2, ACSL3, P4HA3, IREB2, GLS, TMEM171, MAGT1, MLF1, RPGR, ZC3H6, GDPD2, ITGA1, TMEM184C, PCF11, SV2A, EXOC5, NRBP2, SCAF11, SMAD9, ECSCR, PRPF39, CASP4, USP9X, RESF1, CCAR1, CENPQ, SLC7A3, DCLK1, DBT, STARD4, INHBA, NCAPG2, GULP1, DHRS9, SACS, RPE, MKI67, TLR3, GPR35, SPACA6, MASP2, SFRP2, CNOT7, CHD9, LRCH2, DQX1, RSBN1, SYNE4, FBXO5, USP12, STBD1, CEP135, ZBTB37, UVSSA, DRAM1, DMXL1, NKTR, YY2, ZSCAN30, IRF5, MTHFD1L, PKN2, PBRM1, WFDC12, RBBP8, GXYLT1, TMEM45A, SETX, HOOK1, ANKRD1, NR1D1, VPS13A, THOC2, NEMF, ZNF445, BDKRB1, H2BC4, SMARCAD1, HOMER1, DLK1, CACNA2D1, EGR1, HSP90B1, KTN1, SLIT2, KRT15, BBIP1, HIF1A, EBF1, POLQ, KIRREL3, SC5D, PLCB4, OAZ3, P2RX3, COPS2, RASSF4, RO60, FBXO48, PSCA, RAPGEF6, UBN2, HOXD4, MYL9, MT-ND3, MLLT3, DCLRE1C, ASPM, SPON1, TRIP11, NOP58, FAR1, MYO5A, FNDC1, LCORL, OSBPL8, ZBTB41, BAIAP2L1, SMC1A, ARHGAP33, DNAAF3, MBLAC2, PPIG, TANK, DKC1, PANK3, CENPE, ZMYM5, CAV1, PGGT1B, TET2, WNK3, MID1, NTRK3, ZMAT1, NCKAP5, PI15, EVI5, DCHS2, ATAD2B, PLAG1, GABPA, CXCL17, ANKRD37, CHAC2, LGI4, SHISA4, BBOF1, TTK, KRIT1, CSF2, H2BC6, ROCK2, LSMEM2, MVD, STYX, SNAI2, SLFN5, CAPS2, PGAM1, TMEM72, SYCP1, KRT80, PCMTD1, RASA1, NLRP2, SLC35A3, GLCCI1, CD53, SHPRH, PIF1, NPAS3, GJB5, RAB27B, NPPB, LIN7C, PRR22, DRP2, SYNM, BRCC3, SLC25A40, NUP210L, JMJD1C, SQLE, OSMR, USP53, LPAR4, SLC1A3, SLC1A5, PRSS27, WASHC4, SLF1, APC, MBNL1, CYP4B1, ADAMTS16, YTHDC2, TRPV2, ANKRD26, HDX, SORCS1, CENPC, PAPPA2, MT-ND4, ZDHHC20, WRN, CTPS1, DDO, PLEKHA4, MEGF6, HNRNPH1, TEX9, HAUS6, FAM135A, LNPK, TAGLN, TBC1D8B, TBX15, DHCR24, SANBR, CHML, PRRX1, PCDH18, OGN, KRAS, RB1CC1, SVEP1, TAOK1, AHR, KIF20B, VCAN, APOH, TIMP3, ANGPT1, RASA2, CEP112, TRAF3IP3, MPHOSPH8, THSD7A, TTBK2, FHL1, DGKH, NBEAL1, GAL3ST2, ARFGEF1, GOLGB1, MSS51, XIAP, ESCO1, MOB1B, ALKBH8, FAM76B, CFAP69, PIBF1, MUC2, TLCD3B, ORC4, MATR3

Column: PTR-40-6154-s001.xlsx-Sheet1-Unnamed_212
Genes (923): RAP1GAP, MBP, BPGM, AHCYL2, DHX30, RPA1, CFAP74, ABL2, OLR1, LRRC8D, NHP2, METTL18, SLC7A11, CRYBG3, SLC8B1, GRK1, ITPRIPL2, EEF1A2, PGAM2, CD7, DNASE2, LGALS8, ZBTB40, BPNT1, TMPPE, LAMA3, RNF183, GPRC5A, SHLD3, SNRPA1, IL36G, UPP1, AARS2, TTN, CCNJ, CPM, WNT9A, VAC14, PTGS2, NOP2, DGAT2, TESK1, NOL6, ASB4, VCP, H4C8, TMEM158, GSS, PCTP, PTGES3, ODC1, SUMF2, CDKL3, WDR75, PRRG4, IFI30, NOP9, TGM3, PPAN, SGF29, HAGH, MAFF, TBR1, LETM1, NQO1, PSMC3, CREG1, DOHH, DUSP9, PPP1R15A, TSHZ1, CDPF1, GALNT11, ZMYND19, MOCOS, BAG3, DNMT3L, NIP7, CMTR2, TAF1C, TEX2, MYBBP1A, RRN3, SNTA1, HSPA4L, CLN5, EIF2B3, ATP6V1C1, CEBPB, SSTR5, SLC17A7, PNPLA2, INSL6, RBM19, SDCBP2, PTTG1IP, UTP4, GRWD1, CBR1, GSTA4, RRP12, ZSWIM7, CFAP184, ZFPM1, SEMA5A, PGD, KLF5, TAF7, DPH2, GRIN3B, CD93, CCDC124, SLC25A33, MMP3, GRAP, RAE1, RAB3B, DEDD2, PLA2G6, PRMT6, PSMB3, TMEM91, GET3, MOCS3, RRP9, PHF5A, KRT16, ATP8A2, NEU1, CMKLR1, MAFG, JAKMIP3, EFCAB6, PSMC2, DNAJB2, SERPINA9, FDXR, GSTO1, ICA1L, TLE1, CNGA3, FAM13A, ATG14, VPS11, NCBP1, ST6GALNAC2, RBM38, NUDT6, ABCC4, MACIR, DPP7, EPS8L2, UPK1A, MCTS2, ZXDA, KLHL11, ABCC2, LIPE, NOL9, B3GNT3, NEURL3, SHTN1, LMTK2, NR1D1, SLC16A13, ADSS1, SBK1, MON1A, AFG2B, NUBP2, PSMC1, PLCD4, LYRM1, CFAP161, ZNF697, FLCN, SLC35E3, B3GALT6, PSMB4, CHPF2, CADM4, ATP8B4, PSMD2, PITPNC1, KLHL21, TARBP1, GP5, PSMD4, DNAJB13, LRRFIP2, GSR, SGK1, ANGEL1, ELOVL4, MED10, TREML4, ABCC1, TMEM236, LPIN2, GRHL1, ZBTB39, POR, ETV4, PIP4K2A, TBCB, PTGES2, GSTA1, KLHL41, SLC39A4, LRRC8B, COA7, FAM220A, SLC3A2, NOMO1, SMCR8, DNAI7, CYP1A1, TUBA4A, OIT3, ENTPD5, PSMB6, LIMK1, RRS1, STAB1, ACOT13, KLC2, SMG5, VWA1, RAB20, PRSS35, YRDC, FAIM2, STK35, BRD2, PUS7L, THEM6, MLH3, TMEM192, PSMD5, EIF2B4, LCOR, IL4R, SHKBP1, ATP1B3, FZD3, TOR2A, LGR6, SEMA4D, SERGEF, DNAAF5, PSMA5, GSTP1, FBXO2, DCUN1D4, WFIKKN2, TATDN2, POLR2A, UCK1, ADGRA1, ARIH2, MOAP1, PLEKHG6, PRSS16, ADGRF5, NKAIN1, TBL3, PLB1, DDX21, SACK1H, CYBRD1, ESAM, ATP6V1H, SGSM3, CNBD2, SDHAF1, LARP1B, QPCTL, PITHD1, ARFGEF2, NPLOC4, TXNRD1, CRY1, TECTA, LAT2, RBM15, UTP23, PRICKLE4, RIOX1, COPRS, LIX1, ADORA2B, NELFCD, HAL, PROCR, SUMF1, NFATC2IP, SWSAP1, PINX1, IRAK2, SMAD7, HMGA2, SEC11C, KDSR, SAXO4, GSTO2, MFSD1, KLF11, TALDO1, PTP4A1, CPT1A, ARHGAP44, UBASH3B, ATP1A3, VGF, RPP40, SGPL1, CDK5R1, TRMT6, SORCS2, MREG, CIAO3, HMOX1, PIGW, ZDHHC18, MIEF2, UBAP1, TCF23, ABCB6, OPN3, AMPD1, S100A3, NYX, GCLM, HSPB8, ZFP69, UBC, PSMD7, PANX1, CTSD, SLC12A9, NPC1, MAP3K9, MED17, CYP26B1, FAM171B, EPB41, LZTS1, SLC26A6, SCML4, L3MBTL2, DNPH1, SPDEF, PRDM9, LEPR, H3C15, MRGPRD, TYRO3, RBM45, LYPD6B, PPA1, BMP6, IFITM10, MPV17L, PRAM1, LRRC59, TXNDC2, NPHP4, SLC35D1, HORMAD2, OSER1, GPR156, CTSL, MLKL, FNIP2, NR1D2, WFDC3, DUSP28, CSF1R, ACOT2, LRRC24, SLC66A1, GSTM1, DDX31, IL33R, INKA1, BFSP1, ZNHIT2, ATG101, ERC2, COX10, PVR, PDK4, SLC52A2, CIPC, DBR1, MFAP3L, RNF225, PAFAH2, TNFRSF21, CHD7, EID3, GDPD1, OBSCN, ADPRM, CCNO, SLC20A1, ARHGAP22, IER5, FGFBP1, TMEM132A, PDE2A, PLAUR, CRELD2, GGCT, GDNF, UBE2O, KCNAB2, ANGPTL4, KTI12, IER3, PRR13, NOP16, QRSL1, SPNS1, GTF2H1, CCT7, DYRK3, CYSTM1, ORAI1, LCMT2, ITPA, POLR1B, FEN1, MAFK, TMEM267, DUSP4, CLPP, FHDC1, WFIKKN1, KPNA1, P2RX6, ATP6V0A2, CACHD1, ALS2, IFRD1, PRTG, SLC25A26, TIMM29, GRTP1, PAK1IP1, MICU1, GEMIN5, OLFM1, ZFAND2A, TENT5C, CCDC81, PRDX1, DNAJA4, BTNL9, FOLR1, LRRC28, SLC1A4, DUSP2, PHLDA1, DERPC, SRXN1, PRR7, MRPS18B, PTGR1, LRRC51, PLK3, DRC9, HVCN1, CTSA, PSMA1, FKBP5, FTL, HTRA1, E2F6, RAB5IF, MRM3, MFSD11, ATP23, OSGIN1, ATP6V0B, EVPL, PRMT7, YPEL5, NUDT15, TMEM74, USP39, ZBED5, NAA80, PSMC4, WHAMM, LPIN3, VMA12, SPTBN4, TYMP, CDH24, MIEN1, KLHL30, TEX14, GGA2, MMP15, KRT5, PHF7, SLC22A23, RAB43, GABARAPL2, ABI3, ATG4D, PLA2G4A, SSMEM1, TSPAN12, OGG1, LTA, IPMK, B4GALNT3, M1AP, GCLC, HMGXB3, LAYN, FRAT2, GSTA3, GSTA5, CERCAM, CLBA1, GLA, SLC39A6, ZFHX2, MAK16, SEPHS2, PTRH1, LRP8, SLC1A2, SERP2, HSPH1, HPDL, SPRY4, SYN1, CD300LB, JADE3, TIMM10, PSMA2, GPRIN2, CIAPIN1, EAF1, FOSL1, SLC40A1, ZDHHC14, TNS4, NECTIN1, PEX11A, MMD, SPIRE1, GALNT7, RITA1, HDAC6, DHX8, CRABP2, RPP14, CYB5A, LAMP1, FASTKD4, NAP1L2, BYSL, URB1, LIPA, ETV5, ABHD4, EPDR1, BAMBI, OSBPL10, KRT76, VWF, PLIN2, HMGA1, CAT, PRKAR1B, MSMP, HTATIP2, HAS1, NAV3, SMYD4, MRPL16, DEPDC7, IL12RB1, PTGS1, KANSL2, SLC25A38, ALG1, DOCK9, PYGM, PHOSPHO1, SIRAL1, BEND3, FXYD4, BDKRB2, ZNRD2, RHEBL1, TWNK, IGDCC4, WFS1, POLR3E, USP20, FGF21, LRP10, UTP18, AMHR2, GRPEL1, HFE, BEND6, CDC34, ITGA7, LRRC14B, ZSCAN18, TSKU, PUS1, LEMD2, COASY, SLC61A1, ANKRD66, SLC10A3, EIF3D, PSMB5, SLC67A2, AKIRIN1, SCO2, SLC16A11, CCDC171, SSX2IP, AAR2, PSMC5, TMEM202, TMC8, H2BC12, ABHD3, MYH11, HBEGF, ELFN1, GCH1, ELMO1, SAC3D1, AMPD3, DENND5B, NUP93, NOCT, SYNGR1, VPS37B, MANBA, GPAT3, ADRM1, FXR2, RELT, SLC35B1, AIF1L, AMIGO1, GPR149, CD300A, SHMT1, PIWIL2, MLX, PIM1, HDHD5, CDK2AP2, SRPX2, SLC35E4, ACSBG1, ITGB2, CCT3, PSMD14, CYP2U1, MCM2, TIGAR, HSPBAP1, TMEM179, PRDX6, MRGPRE, NIPAL1, AHSA1, CCDC117, FBXO33, NGF, HEATR1, NGDN, ERN1, DDX54, SLC16A10, RNF19B, PKP3, ALOXE3, AMFR, POLR1E, SLC22A4, MMP10, ATF3, KRT8, TAF6L, OTUD3, CDCP1, TBC1D2, SLC30A1, SLC17A5, GPR19, DUSP3, UVRAG, CLP1, ATP13A4, PWP2, DUSP16, GBE1, PCDHA9, ABCF2, METTL13, FASTKD3, BRME1, CLN8, CBR3, ESD, ME1, AGRP, TAF4B, CTDP1, DHX38, PSMD12, HSD3B7, CCDC30, NRCAM, TTLL7, BLVRB, GABARAPL1, PSMD1, ZC3H10, GSTA2, FITM2, ALAS1, MFSD6, SLC16A5, LYSET, TNFRSF12A, SQSTM1, PPCS, REEP6, ZBTB21, SERPINE1, WDR18, POP5, NAGPA, SLC48A1, NDUFAF6, FAM180A, MCM10, PARVG, MAP2K3, BAIAP3, ATG9B, POLRMT, SLC38A7, LAMC2, VPS26A, SLCO4A1, ACADL, PSMA7, ERCC8, RDH13, PLET1, AQP8, H2AC18, GIPC2, CCDC86, IBA57, SLC35F6, PSMB7, MYO18B, TLCD2, IGSF9B, XDH, NEK10, DLGAP1, ACKR2, CSRNP1, EPHA2, ANKRD33B, ROM1, POLR3A, HYOU1, CCN1, JAGN1, ETHE1, ADGRA3, PDE4D, ITGB7, HAVCR2, COQ10B, NAA25, CSRNP2, PRPF4, MYRFL, VWA3A, NUP62, SGMS2, DAND5, PARD6B, PSMD6, EPPK1, KCNK15, ATP9A, ADCY7, NOLC1, VPS33A, LBHD1, CD72, GFER, PECAM1, RHOBTB2, GLUL, ZBTB2, GPN2, NIM1K, ZBTB17, CDC45, TSPAN5, PIK3R5, RTN4IP1, UFSP1, BAZ1A, ANKRD9, DHX29, AFG2A, P2RY2, PTPRN, UAP1L1, BTBD18, TESMIN, CIMAP2, GPC1, ELAC2, CEBPA, AEN, SLC5A6, MPP4, SLC19A2, SLC22A5, CGAS, LSMEM1, RMP64, PSMD13, FAM161B, VWCE, HMGCS2, IDE, SLC20A2, IL2RB, GPATCH3, EREG, DDX18, CHCHD4, CEP76, DGCR8, TENT4B, SEMA7A, PPFIA4, MPZL3, PSMA3, SLC11A1, SNX11, HAP1, KCMF1, PSMD3, CCDC92, MSANTD3, CALR3, HGSNAT, ABTB2, PGRMC1, SERPINI1, USP3, SMG8, CFAP300, NXT1, MARCHF10, DNAJC12, CHRNB2, TDRP, TCN1, DUSP1, TINAGL1, IL20RB, CCDC116, CD68, WDR89, GALR2, BSPRY, PSMD11, ZC3HC1, RND1, GRHL2, CERS3, ALDH3A1, GDPGP1, TXNL4A, ERO1B, RHPN2, DHX37, NR2C2AP, TRIM36, PABPC1L, FLVCR1, IFRD2, CIB1, PARS2, GNMT, USP31, DNAAF2, TEDC2, CCDC170, C2CD2L, PSMA4, DHX32, PLEKHB2, IRS2, PHOSPHO2
